Paper: PMC5678888
Gene lists read by software from the paper's tables and supplementary files (Rummagene). Names were converted to human gene symbols, whatever the organism studied; row order is not kept.

Column: pone.0187665.s001.docx-8-Gene
Caption: media used throughout this work can be found in Materials and methods A in **S1 File**  Combined supporting information file contains Materials and methods A to G, Figures A to G, and Tables A to C.(DOCX)  Click here for additional data file
Genes (12): POU5F1 PDX1 NEUROD1 INS NKX6-1 MAFA SOX17 FOXA2 MAFB GCG GAPDH GRHL3
